Paper: PMC9556772 (part 2 of 2)
Gene lists read by software from the paper's tables and supplementary files (Rummagene). Names were converted to human gene symbols, whatever the organism studied; row order is not kept.

Column: DataSheet_1.xlsx-TableS4-GeneDifEx-NRAS-Column1
Caption: that share the genotype of the selected biomarkers. Using Mixed integer Linear Programing (MILP)(see **Supplementary Methods**)  Click here for additional data file
Genes (1471): PYGO1, TAF5, ZNF513, H2AZ2, CIT, COL17A1, NKD2, DOP1A, OGFRL1, DUSP15, SLAIN2, RBAK, OAS3, STMN3, NCAPD2, CFLAR, CEACAM6, MCEMP1, CHRNB1, KAT2B, CPS1, TUBGCP6, LAMB1, SHOX2, SEC61B, TOP1MT, CEBPE, XCR1, RGS19, KLHL12, ANKRD36, ANKH, SPEG, PNPLA4, S100A9, HERC5, DRG2, NTN5, SEMA4B, NOP58, GLI2, CYCS, PBX3, ANKFN1, EIF4H, FILIP1L, NBEAL2, ITPA, ERGIC3, ZNF554, EIF3I, ASGR1, ATP6V1C1, SCARA3, PI15, ZNF467, OGG1, IL12A, CARD6, ANO10, RPAIN, TSPAN14, MYL11, NEDD9, BCAS2, KBTBD7, SUSD1, MZF1, SDHAF3, PDE4C, TESK2, CD58, FAM180B, TSPAN5, MDM4, ZNF708, CLINT1, RLN3, SPRED2, GREB1, SLC9A9, PRR5, TRAFD1, GTF2F1, CFH, ZNF514, DPH1, CRB2, CLU, DDAH1, LPIN3, CCT6A, RFESD, CCT6B, CACNB3, LLGL1, DRC11, NEXN, KCNK13, NECTIN2, S100P, LMO7, SIRPB1, WDR36, MAPKAPK3, CABIN1, SPCS1, RABL2A, ACSM1, KL, AARSD1, IGSF9B, UBE2T, KCTD18, TCTN1, USP18, PPIB, PRPF8, SECISBP2, ADGRE1, ANKRD23, CHODL, SLC12A2, GSAP, OBI1, RETN, SLFNL1, SGSM1, SLC20A2, RDM1, HPGD, JSRP1, CUBN, SLC25A26, CLBA1, NEIL2, PNMT, ACTR5, RDH16, SENP3, SLA, NOP10, DERL3, FAM13B, POLG2, FGD6, ITPR2, AP3M2, PCDHGA4, MARK2, ZRANB2, DLGAP5, OSBPL5, ZNF524, CDC26, MSRB3, LENG8, MT-CO1, TCERG1, ZNF593, PITRM1, RUMY3, ADAMTS14, ANKRD20A1, KCTD7, NR1D1, SELENOO, TRMT2B, BZW2, AAGAB, CEACAM1, SARM1, GLP1R, RTP4, TSLIG3A, NCKAP1, SRSF6, CIAO1, ALG2, PLLP, LCNL1, GALNT18, RNASEH1, RBM22, WDPCP, LGR6, SRSF9, AR, ANKRD22, HNRNPA1, CNTLN, RNF144A, ACOX1, IGFBP4, PROX2, PAPSS2, LANCL2, DHX15, MMP16, SHLD2, HTRA3, DNHD1, CTDSPL, SLC29A4, XKR3, TARBP1, ADAMTS3, ZNF570, SPTLC2, MYRFL, MID2, CAMLG, ZNF286A, PLGRKT, CCDC42, STARD8, FAM167A, NR2C1, OCLN, OAS2, CYSLTR2, CKAP2L, PRP4K, PPP1R9B, UBE2Q2, CLCN3, ANXA3, GRAPL, IFT52, TUBGCP3, SLC16A10, SEC14L1, HK1, MRNIP, RAB7A, ADCY1, ORMDL3, EXOSC4, STRAP, ARAP2, SH3BP5, PPP1R18, SEPSECS, KLHL7, MAP7, IRX3, APLNR, COMTD1, SERGEF, ERO1B, RACGAP1, TAS2R43, SHF, CD1E, SIGLEC1, BEND5, CANT1, TICAM1, EREG, DAPL1, EIF3L, IFIT1, SLX9, DNPEP, C5orf24, RGS10, GAL3ST4, C19orf25, RRAS2, KALRN, DDI2, BMP2, PTPN12, MGAM, ZNF10, NEGR1, WIZ, UNC79, NCKIPSD, ZNF764, SRSF2, LPIN2, ATG9A, GCNT2, ADHFE1, SYNE1, TWIST2, GRK4, PJVK, FHIP2B, HTR2A, SORCS3, OR52N4, CEACAM19, PYGB, MRPL32, REV1, CTTN, RCN3, HUS1, ARFIP2, CRCP, SARAF, PAK3, STOM, OSBPL1A, CLEC3B, CTSH, HFM1, DNAAF8, TMEM63B, RECQL4, CKLF, PRKRA, SKA3, DUSP12, PRDX1, FAM13A, EPS8, MANSC1, HNRNPA0, SLC26A2, TRPM7, EMC2, NSL1, MTFP1, DDX5, BPI, CD1C, LXN, SERPINB10, SNX27, PITPNM3, CD300A, COXFA4, P2RY6, KRTCAP2, MICAL2, DPYSL3, DNAJC18, TBC1D9B, KDM1A, CEBPZ, FAM47E, PIK3R1, SNTA1, CERS6, SPC24, PAM, HBZ, NEK2, TIGD1, POLQ, MALSU1, TFB2M, F11R, ABCA3, IFI6, MAPK8, ENOSF1, TNFSF15, FER1L6, XYLB, RPL7, CNOT11, ZNF18, TGFB1I1, PRKX, SPRY1, LIMK2, EIF5A, AKR7A3, IQSEC1, KIF15, CCNB1, CREB3L3, STON2, IFIT3, MT-ATP6, B9D1, ANO5, CRPPA, SEMA4C, IKBKE, OSGEP, DHX34, RAB11FIP3, MAPRE1, SAMD14, HHAT, MYSM1, FNDC3A, ETV5, C5AR1, PLEKHB1, CD209, WDHD1, HERC3, RPL3, MED17, SDR39U1, SPRED1, TMSB15B, GPR4, ADAMTSL2, USP22, POLD3, PTK2, NDUFB4, FKBP15, CEACAM8, UBE2C, VPS13C, ENG, PAPLN, USP16, GSPT2, TNFAIP8, ABHD8, WDR73, NEK7, NFATC1, TDRD3, SMAD2, ZNF709, MT-CYB, GLRX, MICU1, EMCN, SOCS2, CCDC134, ASF1B, FAM168B, TEX22, SOCS5, ACAD11, MTBP, LRRK2, SUGP2, CCER2, KDM4B, STRC, SACK1B, FLOT1, SPMIP4, NSUN6, HLCS, PCMT1, STK32C, XRN2, RBM15B, CEP70, ASB9, PCDHGB7, OAS1, SMCR8, DGAT1, PLCB3, DCAF6, NMU, FOXK1, CISH, BBS9, KIF9, SC5D, CFI, PIAS4, PWP1, HPR, AP5Z1, CLEC4E, CUL9, SPTLC3, IPO4, HEATR5B, NKAIN2, ARID3A, POLR2D, ARHGEF5, TANC2, PDXDC1, FRAS1, TRAF1, PCED1A, MYL12A, FAM124A, C17orf58, EIF2S3, PPARGC1A, ARHGAP29, ZFYVE26, RCAN3, TRIAP1, FAM171A1, SLC44A2, MAP6D1, PLXDC1, KARS1, RPS20, FAM133B, WBP2, HNRNPH1, C6orf89, SLC45A1, RAB5B, ZNF184, PPIP5K2, SCN9A, DNAJC1, PCDHB15, PPP2R2B, MAOB, LIPE, KMT5A, PINK1, CWC22, ABI3, KLHL5, ZBTB33, CMTM3, RBPJ, PFKFB2, RPL4, ACTR1B, XPO6, NONO, MTG2, TRAPPC12, GPR84, ZNF558, KLHL4, ACVRL1, GOLGA8J, IGFALS, GOLGA8A, ZMIZ2, PRKACA, APRT, MRM3, P2RY4, ASAH2B, IFT172, TIMM44, PDS5B, KLF2, PHF8, AGPAT3, PRPH, TMEM62, POLR2G, EXOSC6, MSTO1, CCR2, CDCA2, KCNJ14, CLDN5, RASA1, RASSF3, PSTK, ADAMTS1, LTK, TMEM220, ZBTB1, ZSCAN12, ABTB3, DLEU7, NID2, PANK4, HDAC9, MAD2L1, ABTB1, IRGM, MATN2, ANAPC2, ZNF571, STEAP3, SMC5, C20orf96, RRN3, TRIM69, TPBGL, TRIP6, PDCL3, PECR, TIMP3, TBCC, MED25, LRIF1, HARS2, E2F6, SLFN12L, GALNT1, MPC1, DDHD1, BAHD1, UBAP1, DDX56, EPOR, CTDNEP1, INTS15, FBN1, SMTN, NEURL1, PPFIBP1, RDH14, ECE1, TGFB1, USP44, PTGFR, IRAK2, VWA2, ZDHHC4, PMS2, IDH3B, RFTN1, NKTR, CENPP, SLC43A3, SUPT4H1, MMP2, MICAL1, COMMD3, SYNM, POLR1F, ARL2, PPIP5K1, MEX3B, NAA50, PEMT, CD1B, ELP5, PCSK4, TTC19, STK11IP, DEPDC7, ANAPC4, JCAD, TCTN3, NUDT8, DEPDC1B, KPNA5, BMP1, RABEP2, NTSR1, CCDC68, MAST3, LOXL4, CANX, FPR2, HYKK, CLGN, TSTD2, PCGF3, PPP1R12A, SATB1, IL3RA, FAM241A, RUMY2, PLXNB1, GPER1, ZCCHC18, CCDC15, VPS51, RFLNA, HNRNPCL2, ODR4, MRPS17, GALNT5, ERMARD, DUSP7, RAB3GAP1, RABGGTB, GHDC, ZZEF1, SRSF12, MYH14, MCF2, PCDH12, PTPN13, ARHGEF35, GNB5, RAD23B, SPECC1, ADGRE2, FGR, ABCB6, ZNF532, KIAA1755, FOXJ2, RBIS, TTN, NINJ2, GRK6, PLAGL2, COL2A1, ZDHHC3, TXNIP, SNRPE, CEACAM3, BEND6, B3GNT8, RAD54B, CFAP44, ZFP3, MX1, ANKMY2, RIBC1, HNRNPM, CFAP410, GPR63, ENPP2, C2CD2L, WFDC1, TRIM52, GRTP1, BIRC6, VMA22, KIF18A, USP46, IRAG1, ZNF69, KAZALD1, NUDT12, CPXM1, NDUFS4, PLVAP, EPPK1, ADCY2, PJA1, PLK1, SEMA7A, SMIM3, CDC34, RDH11, C3orf80, DDX27, HNRNPDL, TRPV4, SOD2, XBP1, ZNF853, SDHA, HIGD1A, GLIS3, MEF2C, CDA, CIB1, ACP1, AFF1, SPTLC1, B3GALT1, TMED9, OSBPL6, ACAP2, FKBP1A, RAG2, DYRK4, PARP9, ZNF630, DDX51, TSR1, ZNF121, OSBPL7, ANKRD28, UNC119B, DCLRE1B, IMP4, TTC3, C19orf47, BLVRA, ZNF540, ORMDL1, BORA, STK11, AOC3, RXRA, PRAG1, MOB3C, BEND4, FCAR, PRKCSH, RBMS2, CHCHD2, CLDN9, PISD, ARFIP1, ZNF337, DYNAP, MREG, UBA5, STAT4, DYNC2LI1, NCBP2, FTL, CRYGS, STAR, DCUN1D3, AKR1C1, ATF1, TMEM169, LPCAT1, PARL, FGD5, CCNA2, GPN2, PDLIM5, KIAA1217, FASTKD4, SF3B6, ZNF888, HPN, ALG10B, RBMS3, UROD, TMPRSS4, PGBD1, MSI2, PDE6G, TNFRSF14, NSMCE4A, GPANK1, STING1, LPIN1, DDR2, SFPQ, RPUSD3, FGF10, PINLYP, RFX3, PI4KA, FZD6, CDCA3, NAP1L1, MAP3K11, SERPINE2, SLC39A13, AMD1, SLC6A19, ADARB1, ZDHHC24, KLF5, TNFRSF10C, TMEM140, PIGL, TMPRSS9, SLCO4C1, CDC42EP3, OVGP1, TNNI2, AVP, CEBPA, ECT2, CNPY2, MGAT4A, TPX2, CIP2A, CC2D1A, SLC2A11, IL11RA, RRAS, CBX3, GATAD1, INCENP, PROM2, GPR135, GPR174, NBEA, STRN4, PRSS8, LIN9, B3GNT3, PQBP1, STON1, HFE, KREMEN1, N4BP1, NR3C2, PEX1, CAPN12, DMAP1, SRP72, GNGT2, CLEC4D, WDR54, ACTA2, EIF3J, LMF1, MAMDC2, GRIK5, ANGPT2, GAREM1, RAD18, SP100, SYNPO, RBMX, TMEM178B, MTUS2, POMT1, XPNPEP1, PRSS36, KIF18B, DNAJC27, NOD1, DUSP6, APBA3, SRD5A1, ZNF195, HAAO, ZNRF3, AOC2, FAM174A, KCNQ2, CYP4F11, PLCXD2, GNA15, LUZP1, AP2A1, MAP1A, RPL26, FUBP1, UROC1, GAN, ACOX2, KDM8, EPHB6, ATL1, SLC25A29, SARDH, PRX, ERBIN, MRPS24, AMN, SIGLEC5, LYVE1, ENDOV, GJA1, GEMIN8, GNPTAB, TMEM92, PGLYRP1, CC2D2A, CERT1, DUSP10, EHD1, ADGRE3, CLDN7, IFT140, LRRC66, IGF2R, IQCK, ASAP1, SSBP1, SF3B1, TICRR, FANCF, RUMY4, FAM228B, DIAPH3, AMHR2, HNRNPA1L2, SLC4A5, RPS4Y2, SERPINB2, NDST3, TNFRSF9, XTBD1, KCNK6, SH3YL1, PTGES, NKIRAS1, KNSTRN, B4GALT7, ZNF789, ERV3-1, VIL1, USP43, GINS1, TMEM178A, FGD4, MT-ND5, MAPKAPK5, TACSTD2, EMC10, CDV3, DDAH2, SNX22, ZNF880, LINGO2, RESF1, LST1, COL24A1, GNA12, H2AC6, PHYH, PAIP2, HTATSF1, DEGS1, MYO7B, GPBAR1, ACSM3, PHC1, ABCD3, NPTN, TNFAIP6, SLC31A1, TTLL9, FSCN3, FKBP4, NDE1, LHX6, DMD, RAI14, KYNU, MTMR9, CDC42BPG, NFYB, PREX1, DNA2, TADA3, POLR1C, PSEN2, EPSTI1, SRP14, S100A12, GSS, PRUNE2, PLAU, CLEC6A, DBP, NAALAD2, DBI, DDX52, ITGAM, PLSCR1, GUCY2D, NRXN3, CFAP119, RNF112, DPP4, DTX3L, FKBP1C, GREM2, CD177, VCF1, RPL19, YKT6, ZSWIM7, PTAR1, RPL5, BTF3, SEC62, RNASE1, TRIP13, CSDE1, KIF3C, HSPA9, SGO1, PTPRB, EDIL3, CYTH3, ALKBH5, ANKLE1, DESI1, CYP2J2, GHRL, GRID1, TRMT61B, GUF1, BMX, ZMAT1, TRPT1, LSM5, TRIM16, NT5DC4, DLX2, SLC4A10, ZNF251, NOL10, SHD, SLA2, HOXA4, HHEX, CCN2, SLC71A2, NCAM2, CASP5, MOB3A, SLC18B1, NAT9, CCDC191, TIMCC, FKBP9, MAGED1, AXIN2, CDH5, IFNAR1, ETF1, RUNX2, TMED4, SLC25A3, DEPDC1, ZBED5, NR5A2, PRPF6, DGKK, GTPBP2, TPP2, MSANTD1, PLS1, LAPTM4A, MAP1S, NPM2, HSD17B12, HS6ST1, KLRC4-KLRK1, GLMN, AEBP1, THEM4, KRIT1, TSPEAR, LMBR1L, ZNF219, KDF1, FANCD2, CLEC5A, CDRT4, IDUA, PROB1, SUSD3, SGSM2, RFX8, CATSPER2, PNRC2, ZNF354B, NFIB, ZNF462, RSPO4, CSTB, HSPB6, RACK1, SEC61G, HECW2, HDAC7, ETV4, TEX2, STIM2, MIS12, JMJD8, EPHA2, CNN3, IL7, UPB1, CPNE2, METTL16, SMARCB1, TARS3, TBC1D19, SGO2, CCPG1, FGFRL1, QPRT, CECR2, PPP1R3F, POLE, TADA1, PLEK2, SYCE1L, SOCS7, TSHZ2, RPL10A, SCD5, RPS26, P4HTM, SND1, PSMB6, SCN2A, DBNDD1, WBP2NL, EFHD1, AP1M2, TVP23C, TPM4, ACAT1, ORC2, LRP5, EFCAB6, OTUD3, FAM227A, EIF3B, ME3, UBB, ETV1, DST, WNK2, SH2D3C, HINT1, SLC19A1, TP53BP1, CDYL2, TLDC2, TRAF4, MBD6, PROC, TTK, ZNF143, RUMY1, PTK2B, PLCH1, URGCP, TESC, SUMF2, CDCA8, PSMB1, TAF4, DMTF1, KIF2C, RIPOR1, GBP1, RNF216, PTGDS, PORCN, PPM1F, COPS3, VWA5A, RHPN1, EIF4G2, KIF1B, RFPL2, CERS1, FARP1, SUFU, ZBTB40, CENPK, LRMDA, CTHRC1, CDC42SE2, GPC2, MAPT, AKAP7, DZIP1L, CMTM2, AGTRAP, PREX2, KCTD12, EWSR1, SETD6, BSN, PPIL3, RABL2B, LCE5A, TRAM1, SLC5A5, TP53I13, UBL3, RASGRF2, SRPK1, PLGLB1, TRNP1, SPTAN1, CHPF2, LRRTM2, ATP8B4, PNMA3, C4BPB, OR6N1, RRBP1, EMP2, BNC2, DNAH1, MMGT1, YWHAQ, TRA2A, SCLT1, CIAO3, LRRC23, MAP4K5, DCTD, FKBP11, DGCR6, MORF4L2, FOXD4L1, QPCT, RALGAPA1, SRPK3, FAM89B, FSTL3, PURB, IFI44L, COA5, LTV1, ITGA1, TMEM87A, PCDHGB2, EEF1A2, CCND1, TUBA4A, PAQR5, AURKA, CD200R1, LMBR1, URI1, MCU, DDHD2, YTHDF2, ATP13A4, ZNF736, MYT1, ZCCHC24, OLFML2A, PKIG, SLC35A3, DDIAS, ZNF26, CFAP36, TMEM14B, CD93, GSK3A, CKS1B, SAAL1, RRH, NUMB, ZMYM6, COL14A1, IL1R2, XRCC4, MTHFS, ZNF12, DOCK3, KIR2DL3, UTP15, HOXA10, ABLIM3, UBA7, GCLM, SHISA5, WNK1, MMP19, FNIP1, ZNF428, ITM2C, NEB, EPN1, ALCAM, ATRAID, ANK2, AMPD3, BORCS8, RALY, RANBP6, SRSF11, P2RY13, IRF2, BCL2L15, GYG2, ZNF787, PTPRN2, SEMA5A, ZBED4, VASP, MECOM, C20orf204, BLOC1S4, PSMG3, CHRNA5, MTMR2, SEC31B, OLR1, TNRC18, ACTN3, PIWIL2, ESCO2, CCDC40, RNPC3, MAN2C1, PI3, CYP2B6, EBLN2, FHDC1, RASGRP3, ATP8A2, MEGF9, MRPL9, GSTT1, EMSY, RBM3, CXCR1, ALG13, SETMAR, OBSL1, MDGA1, THUMPD1, DCAF12, SPATA7, TOMM7, ZBTB14, SH3GLB2, DENND11, ZFYVE28, PRPF39, ATMIN, AKAP9, RNF125, CHMP5, ADAMTS13, GOLGA8B, APOL4, DENND6B, GDF15, CTU2, AUTS2, TAFA5, DNAH6, PPIA, SLC5A9, ST14, B4GALNT3, CPNE3, LRRC4, GATA5, P2RY12, FZD8, LRRD1, SIPA1L2, UBE2QL1, EFHC1, SYCP3, ATAT1, ERCC6, CD99, MRPL21, CXCR2, KIF3A, ATP1A3, THBD, C6orf141, SLC30A7, CPA3, NAT14, NSA2, CFD, VEPH1, CTIF, RP1L1, BCKDK, SMAD6, C3orf18, DPY19L3, TRIM73, COX19, TENT5B, ZNF215, YES1, FXYD6, FBXO25, CNTN1, SREK1IP1, RUNX1, TPD52L1, CHN2, PLPP5, PRRT2, UBE2J2, CACNB4, ZNF341, LNPK, SOX4, H3C6, ELF2, ZNF35, CMIP, CPEB3

Column: DataSheet_1.xlsx-TableS5-GeneDifEx-Rest-Column1
Caption: that share the genotype of the selected biomarkers. Using Mixed integer Linear Programing (MILP)(see **Supplementary Methods**)  Click here for additional data file
Genes (1461): INSRR, CNN2, SOS2, MBTPS2, VSIG2, CCDC107, HMGA1, LMX1B, TCEANC, ADAMTSL2, NRXN1, ARTN, FAT4, RWDD2B, SLC27A1, PKIA, SGCE, TPPP3, RASGRF1, SLC25A37, MAGIX, C4A, SYDE2, P2RY10, LRP3, ACTRT3, EIF2AK4, SLC4A1, PCBP3, FARS2, AHCY, FRMD6, WNT7B, NME7, BCL11B, NID2, COLGALT2, BEX1, IAH1, BAIAP2, FH, OTULINL, ZNF883, ZBTB11, KRT13, HOXB2, MYORG, IGSF10, ZDBF2, TRMT5, TMUB2, GGTA1, FKBP14, TEKTIP1, TJP2, CACYBP, PROCR, AXIN2, TP53I3, TBC1D25, CTTNBP2, DLAT, AKT1, GLI2, MAPK10, TRPC1, UBASH3A, H2AC25, SCARA3, PCSK9, DLG4, FBLN5, ZNF57, LIN7A, RTKN2, NMRAL1, DCN, CLCN4, ADAM28, PLEKHA6, PEF1, UGCG, XPR1, NHERF2, JADE1, FANK1, MOB3B, GFRA1, SMAD7, LMNA, CDH6, UBE2F, ST8SIA1, TF, FBXO32, PTGES3, IQSEC2, SLC38A9, TMEM43, IL18, RASGRF2, SFMBT1, PDCD2L, MYH11, SRRD, PANK1, MPC2, PTGES2, MYOM1, ZNF814, MEIS1, SLC35B4, GJB6, CAPN11, RGL4, JPH4, MAGEE1, FAM8A1, NEK11, ERP27, KRT18, EPHA4, PLEKHA7, LSM14B, SDR42E1, TGFBR3, CCDC170, ERCC2, FNIP1, MYO1D, SPTB, OPHN1, ZFP92, TIAM1, CTTN, NPM3, NRG1, ADGRG1, RXFP1, MRPL19, LRRC75A, NUBPL, PRICKLE4, SLC35D4, MEGF10, TCTN1, B3GALNT2, HOXB8, NTRK2, PSMD8, FRAS1, RPRD2, APOE, NT5C, OTUD1, SMURF2, SDHAF4, GCNT4, CLCF1, PXYLP1, PLSCR4, SLC25A45, PIP5K1B, PITPNB, ACVR1, KDSR, PRDX1, MARVELD1, SH3PXD2A, SMC4, RNF220, CA1, SMARCA2, CREB3L2, LRRC41, YWHAE, DNAH3, CD40LG, BMAL2, SNX8, PDZD7, PKN3, MEIG1, RETREG1, PARVB, AMN, HPR, WWTR1, ERAL1, ZNF98, MED12L, MYT1, SBNO2, ZNF418, ABCA1, PARD3B, GOT2, ZNF208, LAMTOR2, SNX2, SMC6, TMEM132C, AHSA1, CACNA2D2, TRIM47, TRIM16, THRB, PCDH18, HMOX2, MAB21L1, ALPK1, IFT54, HSD17B7, PIGB, GLCCI1, CTSC, SYNE1, SLITRK5, VWA1, FAM169A, CDC42EP4, TMEM63C, BIK, ZNF667, TSPAN12, CHCT1, RUSC2, KCNJ15, ROBO1, SMAD6, CLTA, PRKG2, RILPL1, CDC42BPB, COA7, KATNIP, ATG2A, POFUT3, TMEM72, PLEKHO1, HOXB3, FAM221B, SEL1L3, CA5B, OSBPL2, GAL3ST4, MPZL1, DDIT4L, PIM2, RAB27A, UTP3, MAN1C1, ARL5C, BLTP1, MICU3, RABEP2, ARMC9, FBXL2, PCCA, DCP1B, GLIS3, RAB11FIP3, CDC50B, HIPK1, C4orf36, PLCH2, CCSAP, DOCK7, MREG, MSS51, WDR83, SYT1, ZNF274, STK36, UTF1, CD55, TNFRSF10C, HTRA4, KRTCAP2, ZNF354C, KCNA2, LRFN1, PABPC1L, PHAX, SNURF, TENT2, STAT6, CERK, NUDT12, CLK4, CTNNA1, ECM1, KCNA3, STIP1, ATP8A1, ZNF652, EPB41L4A, PEG3, AHNAK, ZNF704, PLCL1, CD46, LRFN4, FBLN7, APBA1, SH3TC2, SHISAL2A, ANXA3, TMEM221, TIGD6, MAB21L3, CACNA1E, LGR6, MAPK15, GYG1, APMAP, TCN2, NUDC, CHIT1, PLOD2, HMGN2, MEAK7, ST6GAL2, DRC5, KIF21B, CPLANE1, RUFY3, CRIP2, KDM2B, WASF3, CEACAM8, TOMM34, CFB, SMPDL3A, CLOCK, NECAB1, FLT3, PTGDR, PTRH1, LIMCH1, TMEM38A, ZBTB18, SCARB1, SMIM15, ERI1, GYPB, GIT1, CORO2A, ESM1, MLF1, GFM1, TRIM15, CD180, ALPL, IGFBP2, ARPP21, TENM2, FIP1L1, HDLBP, HOXB4, TMEM192, TCN1, PTGR2, DCTN2, LCT, ATP1B2, DAPK2, TRIM65, SELENOO, GLUD2, EDA, KLF7, ALKAL2, CACNB1, HSD17B12, SUCO, HIGD2A, ME1, CD160, ZNF154, ALG1, AP3B2, SSB, TERF2, PIK3R6, RTN4R, DSG2, SCHIP1, SRC, DOK3, ATOSA, SCML4, EPHX2, COX5A, LYVE1, SHD, HIVEP3, LIMA1, APBB1, NUP210L, ARHGEF33, CDC123, FFAR4, WDR49, THAP4, PIK3R3, CAMK2D, TUBB6, CAPNS1, IFT22, MRPL15, SACK1G, SIGLECL1, MAL, MPDZ, EML5, RAC1, PHETA1, UBR1, TMSB10, EVC, APLF, DBI, QSOX2, TAOK3, XRN1, OLFM4, HMGN4, YBEY, CD5L, CNTN1, TZMP1, FUNDC1, NHSL3, PBX3, GABRR2, MXD3, AASS, HSP90AA1, RADX, GPR55, LIMK2, JAKMIP3, VSIG10, CCL1, EPOR, TRMT2B, TSPAN14, ARMH1, EXOC4, PEX11G, TPPP, CISD3, PIWIL3, LAMC1, SUCLG2, FAIM, SMS, EXPH5, C3orf80, FCN1, SPATA17, B4GALNT4, GALNT3, MCU, GPR160, TBX21, EMC6, EIF3I, RBM8A, HMCN1, TPT1, ATXN7, WDR86, SPRED2, CD33, LAMA4, PWP1, ITIH4, SUPT16H, GNPNAT1, TRIB2, ANKRD13A, MYCT1, ECPAS, DTX1, CDK5RAP3, IL18R1, ST6GALNAC3, RAMP1, INSL3, UTP14A, COL6A3, TNFRSF14, SESN3, TADA3, GAD1, IMMP2L, MMP27, ZNF835, ABCA7, CDADC1, RAB19, XKR3, RORB, C19orf44, RPS6KA4, ANKDD1B, LTBR, VANGL1, NEK8, ADPRH, BCL2L15, ITGA5, TRIM46, CFAP251, HIBCH, SLC19A2, HEATR6, ZNF75A, PIK3CD, HIP1, TNC, XKR6, TCF15, CLEC4D, TCEAL8, LYSMD4, HDAC11, NME1, CYSLTR2, DENND2C, AIF1L, N4BP2L1, ACOT7, C7orf57, GPRASP1, IL1RAP, TRPC6, APOL4, RBSN, CEACAM3, FAM185A, ZNF584, BMAL1, MGST2, STK17A, LPIN1, NOPCHAP1, PTGER1, ASB6, NMRK1, KCNG2, OPA3, RIMS2, MARCHF9, SNTB2, BICC1, TAS1R3, ATP2C2, ZNF793, MGAT4A, NFIA, TMEM163, AIMP2, DDX31, ADH5, PFDN2, ADIPOR1, SERPINI2, ARHGAP17, VDAC1, TTLL1, SLC27A5, TESC, PLOD3, VARS1, AVEN, IGF1R, KLHDC9, FHIP1A, AP4B1, ARL4D, KRT8, ULBP3, M1AP, SNX12, GPR137C, NQO1, SUGT1, AIFM1, RIOX2, BGN, TMEM109, SLC22A17, RAB30, LTBP2, TIMM17B, NFIX, PPP1R14B, NOL4L, ZFP41, TYRO3, RUSC1, LPP, UNC80, SETBP1, CRISP2, RHCE, PLCL2, MAGI3, FADS3, PCDHB5, AFF2, WDR93, TP53INP1, FBXO9, SDK1, TCP11, EEF2K, RBX1, PHB1, SDAD1, MORN2, ZMYND12, RIN3, HNRNPC, EIF1AY, ELAC1, HTRA1, PPP2R5A, MAP4, LPGAT1, ICA1L, CACNA1I, LDOC1, CYP2S1, NMNAT1, BEX2, NPTX1, SOCS3, PDZD4, GRIP1, MYEF2, SFTPB, PHLDB1, RAB43, CDA, POGK, DLGAP4, TMC6, EYA1, CNDP2, NUGGC, NSMCE4A, IL40, SLC51A, PRKN, RPAP2, BCAT2, MMP8, NUDT5, SLC29A3, ENTPD6, ITPRIPL2, CBX7, PROC, LEF1, DUSP16, ARHGEF25, CORO1B, MME, NEK5, IL2RA, SLC35D1, PEA15, GPR15, HOXA11, DNAAF4, CWF19L1, MYO15A, CCNYL1, RND3, NUDT10, CAMK1D, ADGRL1, TTC5, PUM3, RTN4, MRPL39, G6PC3, TFF3, CSF1, FIGN, FBXO41, FHAD1, GNPTAB, MMP25, GUCY1A1, CIMIP2B, MLLT3, GRSF1, NMB, FHOD1, ZNF700, EVA1C, MAP3K8, PDLIM2, DCTPP1, TRIM3, LYRM2, SLC22A15, NLRC5, CEP164, PES1, NHSL1, DAAM2, PRPF3, CTTNBP2NL, PACSIN2, FZD3, PARP1, FGF7, INPP5J, EIF1AD, C8orf88, ANKRA2, DMRTC2, RBM11, CSPG4, IDH1, TFPT, ADO, FBXO8, MRPS12, NOB1, MDH2, SMIM17, CEACAM1, C20orf204, CYYR1, SPECC1, CCDC74A, UST, TBXAS1, SV2B, SLC6A8, BMP1, S100A8, PTER, SLC9B1, SLCO2B1, PALD1, EI24, CAPN12, SOCS2, ABCA13, MOK, RXYLT1, ATIC, ANTXRL, CMTM2, PCSK5, ETV4, HSPA8, ADD2, EFCAB5, RALGAPA2, ACLY, PRAG1, USP54, ARHGEF26, SFXN1, LDLRAD2, SLC10A3, NUDT9, SYMPK, ZNF135, NTHL1, CFAP157, RETREG2, PIGL, PRDM5, CHD5, ANKRD31, ALDH9A1, RUNX3, MCCC2, GPR150, APOO, GPC5, MUC4, MAMDC2, SFXN3, SENP2, GPR155, SLC37A3, NUAK1, TMEM108, CC2D2A, ACTR6, RCC1, SLC30A4, ZAP70, SDSL, GRIN3A, SHLD2, ALS2CL, SIGLEC6, CDK5R1, ZNF385D, MPZL2, NUCLEOLIN, FGF10, CDKN2D, SFT2D1, PRRT3, SEMA3B, TENT4A, DNAH7, DUSP18, FAH, KRT72, PTBP1, PELI2, TEAD4, ARHGAP18, WNT9A, SLC47A1, MRPS35, RFTN1, STAB2, KIF21A, PDZD11, MIPOL1, BMX, BOP1, CYSLTR1, MYRF, ASPRV1, TMTC1, ANKRD13D, TWIST2, AMACR, BLCAP, TNN, CACNA2D4, FAM110A, SEC14L4, SLCO2A1, SGPP1, S100A1, KIAA1671, CCN2, RHOU, SLC6A16, TBC1D10C, FAM161B, NARF, KLRB1, ARL2BP, CLGN, NCAPH2, ZDHHC1, NAV3, B4GALT2, ZFAND2B, FLNC, CRISP3, PLEKHH2, PLPP4, EPB42, GLUD1, AGAP1, FAM47E, PTGFRN, FSTL3, TESMIN, CALHM2, ICOS, QPRT, PLEKHA8, AHSP, DLG1, CPNE4, WLS, COL6A2, FAM178B, CDHR2, ALDH1B1, PLAG1, JMY, UTP6, CYP19A1, CFAP58, FCHSD2, ATP2B2, CARD9, HINT2, NECTIN1, SNRPN, AGXT, CCT7, MTIF2, SIGLEC10, KCNJ2, CCDC6, PLXNB2, EIF2B2, CR1L, SNAP47, GPATCH2, WDR37, PCBD1, BEND7, CHRNB4, SLC4A3, SLC38A7, ST8SIA6, ARSK, SHPK, PGM5, DHX57, CTXN1, FYB1, LBP, SLC52A3, MYL4, MMP2, TNIK, PTPN9, HBA1, AP3M1, RPGRIP1L, VWDE, DAPL1, PAQR9, CLYBL, CCT3, IFT20, SELENOM, CCDC93, FAM110B, SCARB2, RDH13, TSHZ2, RNF2, NR1I2, TMEM67, SLC4A11, G2E3, ONECUT3, SELENOK, PPP1R9A, VXN, ATP8B1, TRIM72, MRPS30, PAXBP1, PPEF1, EIF4G1, PTBP3, SORL1, THSD7A, AREL1, PIF1, ECH1, HSPB1, GPN1, CD80, C1orf216, NBPF15, MARCHF3, IDH3A, PFN4, CDKL5, MCCC1, RPS6KA3, DDN, SPATA12, RETSAT, SEMA3C, DCP2, ZNF721, LRRC7, MXRA5, AP2M1, SIGLEC15, NUDT6, CLNS1A, ANKRD22, RHBDL1, KLF12, PYGB, COL18A1, SH3BGRL2, MICOS13, FAM153A, ADRB1, LETM1, MAPK13, CKM, TOGARAM2, TSPAN18, AGTPBP1, STIM1, GZMM, SCN4A, ADGRB1, PLXNA2, L3MBTL4, ACSF2, MYO1B, HAMP, CD99, GNG2, ENDOD1, ACOT4, CCDC73, RPS6KC1, LGALS1, NLGN4Y, NEO1, MTX3, PNMT, CEP89, SP7, MAPK14, ITGA11, CEACAM4, C1QBP, HESX1, XKR8, CIB2, POLR2H, RLIG1, TMSB4X, HSDL1, STOML3, SPATA24, DDX3Y, CSNK1A1, SCML1, MATR3, IVNS1ABP, PDHB, ACOT2, ABHD16A, ZHX2, ID2, LRRC17, EHD2, RASGRP1, RORA, ZC3HAV1L, DOCK9, LPXN, HACD2, SLC22A23, TREM2, CRYBG3, PLA2R1, MRPL58, NCOA2, WDR19, DFFA, NEK6, PTPN14, ASB13, INF2, NCALD, CYB5A, IPCEF1, KITLG, ECM2, CDHR1, RASGRP2, METTL8, PDZD8, BTNL8, EXTL2, LTF, RPS6KA6, TRIM39, KCNAB3, WDR12, ACACA, LIPA, HSPH1, EPB41L2, OSBPL6, CA2, AFMID, TIMP3, CMSS1, IFT81, FRZB, RAB33A, SYNE2, LGMN, TMEM53, PPM1G, LSR, GATD1, INVS, KCNK5, WNT2B, AXIN1, DNAL4, RNF182, PKP2, NMNAT2, PUS10, RPS4Y1, MRPL4, UBFD1, IL18RAP, CCDC13, NPTXR, IQUB, TBC1D4, DLX4, LRIG1, KCNMB4, IL2RB, CFAP263, KIF5C, DNAJC7, RCC1L, VPS13A, SLC15A4, F5, ACSS3, CAMP, PHOSPHO1, OSBP2, UNC5B, PLCB3, S100P, RAB4A, CCDC186, C22orf15, SCNN1D, RUNX1, MAPKBP1, RSBN1, CD48, MELTF, CDH4, NDUFA12, MTCL2, ADCY4, GLT1D1, TMEM51, PPP4R2, LRRC27, MTMR3, BEX5, COL17A1, ARL1, HUWE1, PIP4P1, CLDN9, MMP15, FAM156A, MVB12A, CSTPP1, TRHDE, VSTM1, PCOLCE2, NLN, GADD45G, DMAC2, GADD45GIP1, MIPEP, PDE7B, GRID1, MFSD11, ZZEF1, EPS8L1, NOS1AP, TLCD4, GYPE, SLC20A2, AP3M2, TAGLN2, PEX11A, RYR3, METTL2B, CRYBG2, ITGB4, FAM81B, ADCYAP1, BCKDK, GREM2, HP, LRRC37B, ACSL4, RAP1GAP2, GCA, ZNF184, CCDC88A, NUAK2, GTF3C6, POU6F1, SHQ1, CPT1A, ATP5F1C, HBB, CXCL12, ZSCAN20, PDK3, GCLM, RELCH, LRGUK, CCDC149, ITPR3, MRPL11, TSSC4, POMGNT2, TADA2B, NCOA3, LEMD2, MRPL27, LARP4, PRELID2, JAK3, GGACT, MATN1, SYPL1, GPX1, ETV5, KRT1, PAQR8, NAP1L2, CIMAP1C, CCDC40, PGAP4, CDH11, CIPC, CIBAR1, PATL2, APP, HAAO, NEU3, SLAIN1, SLC22A31, SKIDA1, HSP90AB1, EVC2, MID2, STAT5B, STX3, FAM209B, IMMT, SUSD4, ZNF483, UBE2Z, PFKP, KIF5A, E2F2, SBK1, ARG1, GYPC, VCAM1, ZNF784, PKLR, HEMGN, DENND3, PBX1, ZDHHC17, PARD3, GDF10, ATP1B1, HOXB6, ARHGAP22, RABL3, GLI3, GNAO1, APOOL, NR3C2, PRRT4, TNS3, IFITM2, GRHPR, PIH1D2, CHSY1, DEFA4, CYFIP1, BCAT1, SLC45A4, NAP1L3, SMKR1, FAM90A1, RAD50, ABHD17A, CSGALNACT1, ADGRG5, ARC, SPRYD7, OPN3, ACSL6, VIM, ABI2, CD276, PFKM, LRRC69, SRFBP1, CFAP126, RIC3, CHML, LRRC28, TRIM68, PTPRH, RHBDL3, TC2N, CMTM4, HID1, GK5, CTNND1, IDI1, IFT88, AP1S1, TESK2, NSG1, WDR24, RASD1, QRFP, DEGS2, PCYT1B, ABTB3, SALL2, LRRC26, DRC7, C1QTNF2, MACC1, CXADR, TAF1B, CCDC24, ZDHHC2, ST3GAL1, CSAD, CD8A, ORAI1, SLC25A19, SNX33, FSCN1, SLC44A2, INTS9, S100A12, CRY1, AHR, TTL, PACRGL, TMEM175, CCDC183, TNRC6C, MTA3, DNAJC10, ABCA5, FOLR3, HBA2, MCF2L, SNX16, CIROZ, ADAMTS10, PRMT1, MMP19, G3BP2, PIMREG, HDGFL3, C1orf226, PCSK1N, KRT17, RAPGEF6, PCGF5, SLC25A21, EEF1AKMT1, PECR, TRH, S1PR5, CYP4F12, CHCHD7, NUDT11, TNXB, COL11A2, SUCLA2, PIGS, SH2D4A, ACKR1, IGFBP3, WT1, ASAP1, TMA16, CDC14B, FARP2, PRRC1, MIF, RHD, PRSS23, NLRP7, CAPRIN2, COL14A1, PSCA, SMCO2, KIAA1549, MRC1, ZBED8, KRT16, PFKFB2, IFT70A, ALAS2, FCRL6, TTC39A, MNS1, LIPN, GLP1R, MTHFSD, C1orf21, ZNF283, RIPOR3, STAC3, CCDC17, LRRN1, NFE2L1, RHBDF1, SORCS3, ITPR1, ZNF365, OLFM1, CDC42BPA, MXD1, SSC5D, ANKRD6, DEF8, SH2D4B, CYP4F3, KLF5, CD28, TIE1, GYPA, STARD13, SAMSN1, PAPPA, NKG7, TINCR, AGK, ESYT3, PRKG1, IQCK, TUFM, PPHLN1, TBX1, MAMSTR, SENP7, PTPRB, FAM124A, MUC12, BBS5, STARD10, EVPL
